Source: Rummagene, which extracts columns of genes from supplementary tables. Genes are given as human symbols even where the study used another organism, and not in the table's order.

Genes (7): COL6A2 COL6A1 COL6A3 LAIR1 COL1A1 GZMB PRF1
Column: jci-134-167826-s044.pdf-0-Unnamed_1

Paper: PMC11142734
